Paper: PMC13778779 (part 1 of 2)
Source: Rummagene, which extracts columns of genes from supplementary tables. Genes are given as human symbols even where the study used another organism, and not in the table's order.

Column: v1.xml-TABLE_1-Gene
Genes (7): CCL2, CDKN1A, CDKN2A, IL1A, RPS18, TGFB1, TP53

Column: ACEL-25-e70838-s003.xlsx-Upregulated-DEGs-Unnamed_0
Genes (656): ABCA12, ABCA4, ACAA1, ACADVL, ACE2, ACHE, ADAM12, ADAM15, ADAM19, ADAMTS1, ADAMTS10, ADAMTS15, ADAMTS5, ADAMTSL1, ADAMTSL4, ADM, AEN, AFP, AHNAK, AHNAK2, AJAP1, AK4, ALCAM, ALDH1A3, ALDH1B1, ALKAL2, AMOTL2, AMPD2, ANAPC13, ANK1, ANKRD1, ANO3, ANO4, ANTXR1, ANXA2, ANXA3, ANXA4, ANXA8, ANXA8L1, AP1M2, APLP1, ARAP2, ARFGAP1, ARFIP2, ARHGAP10, ARID5B, ARL15, ART4, ASCC3, ASPHD1, ASTN2, ATF3, ATOSA, ATOSB, ATP6V0E1, ATP6V1H, ATP7B, ATP8A2, ATP8B1, B3GALT2, BAMBI, BBC3, BCAT2, BCL2L1, BCL2L2-PABPN1, BCO2, BDNF, BICC1, BID, BIRC6, BIRC7, BLCAP, BMP1, BMP4, BMP6, BOK, BTG2, C1S, C1orf198, C5orf46, C6orf47, CADM4, CALB2, CALD1, CALHM5, CAPN6, CARD19, CAV2, CAVIN1, CCDC180, CCDC184, CCDC80, CCDC81, CCDC90B, CCN1, CCN2, CCND1, CCND2, CD151, CD24, CDC42EP3, CDH10, CDH8, CDKN1A, CDKN2B, CEACAM19, CEL, CELSR3, CENATAC, CENPT, CFAP251, CFAP70, CFAP92, CHD5, CHIC2, CHPF, CITED2, CLCN4, CLEC18C, CLSTN2, CMIP, CNN1, COBLL1, COL11A1, COL21A1, COL4A1, COL4A2, COL4A5, COL5A1, COL8A1, COPA, CORO2A, CPA4, CPE, CRB1, CREB3, CRIM1, CRMP1, CROT, CSDC2, CSGALNACT1, CSRP2, CST3, CTIF, CTSH, CUL4B, CYFIP2, DACT1, DAP, DDA1, DDAH1, DDB2, DDX51, DDX52, DGCR6, DIRAS2, DKK2, DNAI3, DNAJB5, DNAJB9, DOK7, DPH1, DPP4, DPYSL4, DRAM1, DSP, DSTN, DTD2, DUSP1, DUSP10, DYNC1H1, EDA2R, EDN1, EFEMP1, EHD1, EHD4, ELAVL2, ELL2, ELOVL1, EMB, EME2, ENGASE, ENTPD1, ENTPD3, EPHA2, EPHA4, EPHB1, EPPK1, EPS8L2, ERP27, ERV3-1, ESRP1, ETNK2, EXOG, FAM110C, FAM174A, FAM43A, FAS, FAT1, FAXDC2, FBLN2, FBLN5, FBN1, FBN2, FBXO2, FDXR, FEZ1, FGF2, FHL1, FHL2, FILIP1L, FLNB, FLNC, FNDC4, FOSL1, FOSL2, FOXC2, FSTL1, FSTL3, FZD8, GABARAPL1, GAD1, GADD45A, GADD45B, GAL3ST4, GAS6, GBE1, GCNT4, GDF15, GDF6, GHR, GJA1, GLIPR1, GLRX, GOLGB1, GPR37, GPR39, GPRC5A, GPRIN2, GRHL3, GRIP2, GSDME, H2AC6, H2BC12, H2BC21, H2BC5, H3C4, HBEGF, HCN4, HDAC7, HEPH, HERPUD1, HEXA, HHAT, HIVEP1, HSPB8, HSPG2, ICAM1, IFT20, IGFBP3, IGFBP7, IKBIP, IL11, IL18, IL1RAP, IL32, INA, INF2, INHBB, INKA2, INPP5D, IP6K3, IRGQ, ISCU, ITIH3, ITIH5, ITM2A, JPH1, JPH2, KALRN, KCNA1, KCNH1, KCNJ2, KCTD16, KITLG, KLF5, KLHL21, KLRG2, KRT17, KRT80, L3HYPDH, LACC1, LAMB1, LATS2, LBH, LCAT, LCN9, LEMD2, LEPROT, LIF, LIMA1, LIMK2, LIMS2, LIPH, LIX1, LMOD1, LOX, LOXL4, LRP1, LRPAP1, LRRC17, LRRC32, LRRC7, LRRN4, LYPD1, MACF1, MAFK, MAL2, MAMDC2, MAN2B2, MANBA, MAP1A, MAP3K14, MAP7D3, MAPK11, MAPRE3, MARVELD2, MCRIP2, MCTP1, MDGA1, MDM2, ME3, MEGF6, MEX3B, MFAP5, MFGE8, MIMS2, MMP14, MMP24, MMP24OS, MST1, MT-ATP6, MT-CO1, MT-CO2, MT-CO3, MT-CYB, MT-ND1, MT-ND2, MT-ND3, MT-ND4, MT-ND4L, MT-ND5, MTURN, MUC19, MXRA5, MXRA7, MYCN, MYL12A, MYL7, MYL9, MYOF, MYOZ2, MYRF, NABP1, NADSYN1, NAP1L3, NCF2, NCKAP5L, NDFIP2, NDRG4, NDUFAF8, NEFL, NEGR1, NELL1, NEXN, NFE2L3, NFKB2, NGF, NIPAL3, NIPAL4, NISCH, NKAIN4, NLRP1, NNMT, NPPB, NPR3, NRBP2, NRP2, NRXN3, NSG1, NTN4, NTNG1, NUAK1, NUAK2, OCIAD2, OFD1, OLFM2, OLFML2B, OPN3, OPTN, OSBPL10, OSR1, OST4, OXTR, P3H1, P4HA2, P4HTM, PAPLN, PAPPA, PAPSS2, PAWR, PBXIP1, PCDHB10, PCDHB14, PCNX2, PDE1C, PDLIM1, PDLIM7, PDPN, PEA15, PELO, PERP, PHLDA3, PHLDB2, PHLDB3, PHPT1, PIDD1, PIEZO1, PIK3IP1, PILRB, PITPNM1, PKD1, PKP2, PLAUR, PLCL2, PLEKHG3, PLEKHH1, PLK2, PLK3, PLPPR3, PLSCR3, PLXNA1, PLXNA3, PLXNB1, PLXNB2, PMEPA1, POMGNT1, PON2, PPL, PPM1H, PPME1, PPP1R15A, PRAG1, PRICKLE2, PRKAG2, PRKCZ, PRKRIP1, PRNP, PRPS1, PRSS12, PRSS23, PSME4, PSTPIP2, PTCHD4, PTGES, PTHLH, PTK7, PTX3, PXDC1, QSOX1, RABGGTA, RAPGEF3, RASGRF1, RBM24, RCAN1, RCAN2, REEP2, REXO2, RFNG, RFTN1, RGMB, RGPD6, RGS3, RHOD, RIC1, RIC8A, RNF125, RNF217, RPL17-C18orf32, RPS27L, RRM2B, RTN4, RTN4IP1, RUBCNL, S100A11, S100A13, S100A16, SBF2, SBSPON, SCAMP3, SCG5, SCHIP1, SCN2A, SCN3B, SCUBE3, SDC1, SEC22B, SEC31A, SELPLG, SERPINB8, SESN1, SESN2, SEZ6L2, SFXN3, SH2B1, SH2D4A, SH3BP5L, SH3GL3, SHISA2, SLC12A4, SLC1A1, SLC1A4, SLC22A1, SLC22A15, SLC22A23, SLC25A20, SLC25A21, SLC25A27, SLC2A12, SLC35A2, SLC35C1, SLC40A1, SLC44A2, SLC4A11, SLC4A5, SLC6A17, SLC6A4, SLC6A6, SLC7A5, SLCO1A2, SLFN12, SLITRK4, SMCO3, SMPD1, SNX33, SOX11, SPARC, SPATA18, SPEG, SPOCD1, SPRED3, SPRYD3, SPSB1, SPTAN1, SRA1, SSC4D, ST3GAL5, ST6GAL2, STC2, STON2, SUGCT, SULF2, SULT4A1, SUSD4, SUSD6, SYBU, SYNC, SYT15B, SYTL1, SYTL5, TAGLN, TAGLN2, TAP1, TAX1BP3, TBC1D9, TBX18, TEAD3, TES, TFE3, TGFB3, TGM1, THBD, THNSL2, TIGAR, TINAGL1, TLN1, TM7SF3, TMED3, TMEM117, TMEM130, TMEM132B, TMEM139, TMEM184A, TMEM263, TMEM86A, TMEM98, TNFAIP1, TNFRSF10A, TNFRSF10B, TNFRSF10C, TNFRSF10D, TNFRSF12A, TNFRSF19, TNIP1, TNNC1, TNNT2, TP53I3, TP53INP1, TPCN1, TPM1, TPM2, TPRG1L, TRAF4, TRAM2, TRIAP1, TRIM22, TRIM35, TRIM5, TRIM55, TRIM58, TRNP1, TSPAN11, TSPAN13, TSPAN2, TSPYL2, TSPYL4, TTC39C, TTC9, TUFT1, UGCG, UGGT2, ULK1, UQCC6, UQCR11, USP2, UST, VASN, VEGFA, VEPH1, VIPR1, VLDLR, VTN, VWCE, WIPI1, WNT2B, XKR4, YIPF2, ZBED11, ZDHHC14, ZFC3H1, ZFHX2, ZFP90, ZFYVE27, ZMAT3, ZNF185, ZNF470

Column: ACEL-25-e70838-s003.xlsx-Downregulated-DEGs-Unnamed_0
Genes (787): ABCC2, ABCD2, ABCF1, ABHD2, ABHD3, ABI2, ACAD9, ACBD7, ACLY, ACP3, ACSS1, ADAT1, ADNP2, AGPAT5, ALDH1A1, AMACR, AMHR2, ANAPC1, ANGEL2, ANKRD20A1, ANKRD45, ANLN, ANO1, ANP32A, ANP32B, ANP32E, APCDD1, APOBEC3B, APOL6, ARHGAP11A, ARHGAP19, ARHGEF6, ARL6IP6, ARMC10, ARPIN, ARRB1, ASF1B, ASPM, ATAD2, ATAD5, ATF2, ATL2, ATP1A2, ATP8A1, ATPAF1, AURKA, AURKB, B3GALNT2, B3GALT1, B3GLCT, B3GNT5, BAZ1B, BBS7, BIRC5, BKGD, BLM, BORA, BRCA1, BRI3BP, BRIP1, BRWD3, BTBD3, BUB1, BUB1B, BUB3, C14orf39, C18orf54, C1QTNF3, C1orf21, C2CD2, C4orf46, CA14, CA2, CACYBP, CADPS2, CAMK4, CASZ1, CBX5, CCDC34, CCDC77, CCDC82, CCNA2, CCNB1, CCNB2, CCNE2, CCNF, CCP110, CDC20, CDC25B, CDC25C, CDC42EP4, CDC45, CDC6, CDC7, CDCA2, CDCA3, CDCA4, CDCA5, CDCA7, CDCA7L, CDCA8, CDK1, CDK2, CDKN2C, CDKN3, CDON, CDT1, CECR2, CENPA, CENPE, CENPF, CENPH, CENPI, CENPK, CENPL, CENPM, CENPN, CENPO, CENPP, CENPS, CENPU, CENPW, CEP162, CEP164, CEP41, CEP55, CEP57, CEP70, CEP89, CERK, CHAF1A, CHAF1B, CHD7, CHEK1, CHRAC1, CHRNA3, CHRNB4, CHSY1, CIP2A, CIT, CKAP2, CKAP2L, CKS1B, CKS2, CLGN, CLMP, CLSPN, CLVS1, CNTFR, CNTLN, CNTN3, CNTNAP3, CNTRL, COL2A1, COLGALT2, CPAMD8, CPSF6, CRABP1, CREB1, CREBBP, CRYAA, CRYBB3, CRYM, CTDSPL2, CXCL12, CXXC4, CYP1B1, CYP51A1, DAB1, DAPL1, DBF4, DBX2, DCK, DCT, DCUN1D1, DDX19B, DDX39A, DDX46, DEK, DENND1A, DENND2A, DENND6A, DEPDC1, DEPDC1B, DFFB, DHCR7, DHFR, DIO3, DLAT, DLG3, DLGAP5, DMC1, DNA2, DNAH6, DNMT1, DNMT3B, DOCK10, DONSON, DPY19L1, DPYSL2, DPYSL5, DSCC1, DSN1, DTL, DTYMK, DUT, DYNC1LI1, E2F1, E2F2, E2F7, E2F8, ECT2, EDNRB, EEIG2, EFHD2, EFNB2, EIF1AX, ELOVL2, ELOVL6, EMP1, ENO1, EPB41, EPB41L2, EPB41L4A, EPHA3, EPHB3, ERCC6L, ERLIN1, ESCO2, ESPL1, ETV4, EXO1, EXOC4, EXOSC8, EZH2, FAABTP, FABP4, FABP5, FABP7, FADS1, FADS2, FAM107A, FAM111B, FAM161A, FAM169A, FAM78A, FANCA, FANCC, FANCD2, FANCI, FAT4, FBLN7, FBXO5, FEN1, FGFBP3, FIRRM, FKBP5, FLRT3, FN3KRP, FOXM1, FSBP, FXYD6, FZD10, FZD5, G3BP1, GAP43, GAS2L3, GEMIN4, GEN1, GFRA1, GGH, GINS1, GINS2, GINS3, GINS4, GJA5, GLCCI1, GMPR, GMPS, GPM6B, GPRC5B, GPSM2, GRID2, GSTCD, GTSE1, GUCY1B1, GULP1, GYG1, H1-0, H2AX, H2AZ1, H2AZ2, HAS2, HASPIN, HAUS1, HAUS4, HAUS6, HAUS8, HECW2, HELLS, HEY1, HIP1, HIRIP3, HJURP, HMGA1, HMGA2, HMGB1, HMGB2, HMGB3, HMGCR, HMGCS1, HMGN2, HMGXB4, HMMR, HMSD, HNRNPA1, HNRNPA2B1, HNRNPA3, HNRNPD, HNRNPDL, HNRNPF, HNRNPH3, HNRNPK, HNRNPL, HNRNPM, HNRNPR, HNRNPU, HOMER2, HPRT1, HPS3, HRC, HTR2B, HUNK, ICE2, IDH1, IFI44L, IFIT2, IFIT3, IGF2, IGF2BP1, IL17RD, IL4R, ILDR2, ILF3, INCENP, INSIG1, IPO5, IQGAP2, IQGAP3, ITGB3BP, ITPK1, ITPRIPL1, JARID2, JPT2, KAT6A, KAT6B, KCNIP4, KCTD2, KHSRP, KIAA1217, KIF11, KIF14, KIF15, KIF18A, KIF18B, KIF20A, KIF20B, KIF21B, KIF22, KIF23, KIF24, KIF26A, KIF2C, KIF4A, KLHL14, KLHL23, KLHL8, KNSTRN, KNTC1, KPNB1, KREMEN1, LAMP5, LARP1, LBR, LCLAT1, LCORL, LDHA, LGI1, LHX9, LIG1, LIN28B, LIN7A, LIN9, LIPG, LMNB1, LMNB2, LOC124905564, LPCAT1, LPGAT1, LPL, LRP5, LRRCC1, LRRIQ1, LRRN3, LRRTM3, LSAMP, LSS, LYPD6, LYRM7, MAB21L1, MAD2L1, MAL, MAN1A1, MAP2K6, MAP3K4, MAP7, MAPK3, MASTL, MBNL3, MCM10, MCM2, MCM3, MCM4, MCM5, MCM6, MCM7, MCM8, MDC1, MDFIC, MECOM, MEF2C, MEIS1, MELK, MINAR1, MIS18A, MIS18BP1, MKI67, MMS22L, MND1, MOB1A, MOXD1, MPHOSPH9, MRE11, MREG, MSH2, MSH6, MSI1, MSI2, MTAP, MTFR2, MTNR1A, MTSS1, MYBL2, MYO3A, MYO5C, MZT1, NAA50, NASP, NCAPD2, NCAPD3, NCAPG, NCAPG2, NCAPH, NCCRP1, NCR3LG1, NDC1, NDC80, NEDD1, NEIL3, NEK2, NEMP2, NEURL1B, NGFR, NHEJ1, NIBAN1, NID1, NLN, NLRC5, NOSTRIN, NPR1, NRARP, NREP, NRG3, NSD2, NUCKS1, NUDT15, NUDT21, NUF2, NUP153, NUP155, NUP188, NUP210, NUP50, NUP54, NUP62, NUSAP1, OCLN, OIP5, OLFM3, ORC1, ORC6, OSBPL5, PAICS, PAQR8, PARP1, PARPBP, PAXIP1, PBK, PCBP2, PCDH9, PCDHAC1, PCLAF, PCSK9, PCYT1B, PDGFRA, PEDS1-UBE2V1, PGF, PGGT1B, PHF19, PHGDH, PIK3CG, PIMREG, PKMYT1, PLCH1, PLCXD1, PLEKHF2, PLEKHG1, PLK1, PLK4, PLPP3, PLSCR1, PLVAP, PMEL, POC1A, POGLUT3, POLA2, POLD1, POLD3, POLE2, POLQ, POLR1B, POLR3G, POU3F2, PPFIA4, PPP1CC, PPP1R10, PPP1R3E, PPP4R1, PRC1, PREX1, PRIM1, PRIM2, PRIMPOL, PRKAR2A, PRKAR2B, PRKG2, PRKN, PRPS2, PRPSAP1, PRR11, PSIP1, PSME1, PSRC1, PTN, PTPN13, PTPN3, PTTG1, RACGAP1, RAD21, RAD51AP1, RAD54B, RAD54L, RASSF6, RAX, RBL1, RBM47, RBMX, RCC1, RFC1, RFC3, RFC4, RFC5, RFTN2, RFWD3, RHNO1, RMI1, RMI2, RNASEH2A, RNF138, RNF144A, RORB, RPA1, RPS10-NUDT3, RPS6KA3, RRAGD, RRM1, RRM2, RTKN2, RXRA, S1PR1, S1PR3, SACK1D, SAE1, SALL1, SAMHD1, SAP30, SAPCD2, SASS6, SCARA3, SCD, SCUBE1, SCUBE2, SELENBP1, SEMA3A, SEPTIN9, SERPINF1, SET, SF1, SFRP2, SGO1, SGO2, SHCBP1, SHMT1, SIGLEC15, SIX3, SIX6, SKA2, SKA3, SKIDA1, SLC24A5, SLC25A22, SLC35F1, SLC36A4, SLC45A4, SLC7A8, SLCO2B1, SLF1, SLITRK1, SMAD5, SMAD9, SMC1A, SMC2, SMC3, SMC4, SNRNP40, SNRNP48, SORCS1, SOST, SOX13, SOX2, SOX5, SP3, SPAG5, SPARCL1, SPATA13, SPC24, SPC25, SPICE1, SPIDR, SPIN4, SPP1, SPRED2, SPRY4, SRPK1, SRSF1, SRSF10, SRSF3, SRSF4, SRSF7, SSBP2, SSBP4, SSRP1, STAG1, STIL, STIP1, STK24, STMN1, STRA6, STX18, SUMO2, SUV39H1, SUV39H2, SUZ12, SV2A, SYNE2, TACC3, TAF1B, TBC1D15, TBC1D31, TBCD, TBX2, TCF19, TCF4, TCTN2, TDO2, TDP1, TFAM, TFDP1, THAP12, THSD7A, TIAM1, TICRR, TIMELESS, TIPE1, TJP2, TK1, TLCD4, TMA16, TMEM107, TMEM135, TMEM150C, TMEM170B, TMEM200B, TMEM209, TMEM220, TMEM67, TMEM97, TMPO, TMSB15A, TMT1A, TMTC2, TNFRSF1B, TONSL, TOP2A, TPX2, TRIL, TRIM14, TRIM59, TRIM66, TRIM67, TRIP13, TROAP, TRPM3, TTC21B, TTK, TTL, TTYH2, TUBA1B, TUBGCP3, TYR, UBA2, UBE2C, UBE2T, UBR7, UGDH, UHRF1, UNC5B, UNC5C, USP1, USP13, USP51, UTRN, VEZF1, VPS26A, VRK1, VSX2, WBP11, WDFY2, WDHD1, WDR62, WDR7, WDR76, WSCD1, WSCD2, XPO1, XPOT, XRCC2, XRCC3, YEATS4, ZBTB46, ZC3H18, ZC3HAV1, ZCCHC2, ZGRF1, ZHX2, ZMYM1, ZNF136, ZNF217, ZNF367, ZNF395, ZNF423, ZNF678, ZNF680, ZNF704, ZNF714, ZWILCH, ZWINT

Column: ACEL-25-e70838-s002.xlsx-DEG_overlaps_only-Gene
Genes (999): ABCA12, ABCC2, ABHD3, ABI2, ACADVL, ACBD7, ACE2, ACLY, ACSS1, ADAM19, ADAMTS1, ADAMTS10, ADAMTS15, ADAMTS5, ADAMTSL4, ADAT1, ADM, AGPAT5, AHNAK, AHNAK2, ALDH1A1, ALDH1A3, AMOTL2, AMPD2, ANGEL2, ANK1, ANKRD1, ANKRD45, ANLN, ANO1, ANP32A, ANP32B, ANP32E, ANTXR1, ANXA2, ANXA3, ANXA4, ANXA8, ANXA8L1, APCDD1, APLP1, APOBEC3B, APOL6, ARAP2, ARHGAP11A, ARHGAP19, ARHGAP23, ARID5B, ARL15, ARL6IP6, ARMC10, ARRB1, ASF1B, ASPM, ATAD2, ATF2, ATF3, ATP1A2, ATP6V0E1, ATP6V1H, AURKA, AURKB, B3GALT1, B3GALT2, B3GLCT, B3GNT5, BAZ1B, BBC3, BCAT2, BCL2L1, BCO2, BDNF, BID, BIRC5, BIRC6, BLCAP, BLM, BMP1, BMP4, BMP6, BOK, BORA, BRCA1, BRI3BP, BRIP1, BRWD3, BTG2, BUB1, BUB1B, BUB3, C1S, C1orf198, C2CD2, C5orf46, CA14, CA2, CADM4, CADPS2, CALB2, CALD1, CAMK4, CAPN6, CASZ1, CAV2, CAVIN1, CBX5, CCDC34, CCDC77, CCDC80, CCN2, CCNA2, CCNB1, CCNB2, CCND1, CCND2, CCNE2, CCNF, CD24, CDC20, CDC25B, CDC25C, CDC42EP4, CDC45, CDC6, CDC7, CDCA2, CDCA3, CDCA4, CDCA5, CDCA7, CDCA7L, CDCA8, CDH10, CDK1, CDK2, CDKN1A, CDKN2B, CDKN2C, CDKN3, CDON, CDT1, CEACAM19, CEL, CELSR3, CENPA, CENPE, CENPF, CENPH, CENPI, CENPK, CENPL, CENPM, CENPN, CENPO, CENPS, CENPT, CENPU, CENPW, CEP162, CEP41, CEP55, CEP57, CEP70, CFAP70, CHAF1A, CHAF1B, CHEK1, CHIC2, CHRNA3, CIP2A, CIT, CITED2, CKAP2, CKAP2L, CKS1B, CKS2, CLCN4, CLGN, CLMP, CLSPN, CLSTN2, CNN1, CNTFR, CNTLN, CNTN3, CNTRL, COBLL1, COL2A1, COL4A2, COL4A5, COL5A1, COL8A1, COLGALT2, CORO2A, CPA4, CPAMD8, CPE, CRABP1, CRB1, CREB1, CREB3, CREBBP, CRIM1, CRMP1, CROT, CRYM, CSGALNACT1, CSMD3, CSRP2, CST3, CTDSPL2, CTSH, CUL4B, CXCL12, CXXC4, CYFIP2, CYP1B1, CYP51A1, DAB1, DACT1, DBF4, DDA1, DDAH1, DDB2, DDX19B, DDX39A, DDX51, DEK, DENND2A, DEPDC1, DEPDC1B, DFFB, DHFR, DKK2, DLG3, DLGAP5, DMC1, DNA2, DNAJB9, DNMT1, DNMT3B, DOK7, DONSON, DPP4, DPY19L1, DPYSL2, DPYSL4, DPYSL5, DRAM1, DSCC1, DSN1, DSP, DTL, DTYMK, DUSP1, DUSP10, DUT, E2F1, E2F2, E2F7, E2F8, ECT2, EDA2R, EDN1, EFEMP1, EFHD2, EFNB2, EHD4, ELL2, ELOVL2, ELOVL6, EMP1, ENGASE, ENO1, ENTPD3, EPB41L2, EPB41L4A, EPHA2, EPHA4, EPHB1, EPHB3, EPPK1, ERCC6L, ERP27, ERV3-1, ESCO2, ESPL1, ETV4, EXO1, EXOSC8, EZH2, FAABTP, FAAH2, FABP5, FADS1, FADS2, FAM110C, FAM111B, FAM161A, FAM169A, FAM174A, FAM43A, FAM78A, FANCA, FANCC, FANCD2, FANCI, FAS, FAT1, FAXDC2, FBLN5, FBLN7, FBN1, FBN2, FBXO5, FEN1, FGF2, FHL1, FHL2, FILIP1L, FKBP5, FLNB, FLNC, FLRT3, FNDC4, FOSL1, FOSL2, FOXM1, FSTL1, FSTL3, FXYD6, FZD5, FZD8, GABARAPL1, GAD1, GADD45A, GADD45B, GAL3ST4, GAP43, GAS2L3, GAS6, GBE1, GDF15, GDF6, GEN1, GFRA1, GGH, GHR, GINS1, GINS2, GINS3, GINS4, GJA1, GJA5, GLCCI1, GLIPR1, GLRX, GMPR, GMPS, GOLGB1, GPR37, GPRC5A, GPRC5B, GPSM2, GRHL3, GRID2, GTSE1, GUCY1B1, HAS2, HASPIN, HAUS1, HAUS4, HAUS6, HAUS8, HBEGF, HCN4, HECW2, HELLS, HEPH, HERPUD1, HEXA, HEY1, HHAT, HIP1, HIRIP3, HIVEP1, HJURP, HMGA1, HMGA2, HMGB1, HMGB2, HMGB3, HMGN2, HMMR, HNRNPA1, HNRNPA2B1, HNRNPA3, HNRNPD, HNRNPDL, HNRNPF, HNRNPH3, HNRNPL, HNRNPM, HNRNPR, HNRNPU, HOMER2, HPRT1, HSPB8, HSPG2, HUNK, ICAM1, ICE2, IFI44L, IFIT2, IFIT3, IGFBP3, IGFBP7, IL11, IL18, IL1RAP, IL32, IL4R, ILF3, INA, INCENP, INHBB, INPP5D, INSIG1, IP6K3, IQGAP2, IQGAP3, IRGQ, ISCU, ITGB3BP, ITM2A, ITPK1, JPH1, JPH2, JPT2, KAT6A, KCNJ2, KCTD16, KHSRP, KIF11, KIF14, KIF15, KIF18A, KIF18B, KIF20A, KIF20B, KIF21B, KIF22, KIF23, KIF24, KIF26A, KIF2C, KIF4A, KITLG, KLF5, KLHL14, KLHL21, KLRG2, KNSTRN, KNTC1, KREMEN1, KRT17, KRT80, L3HYPDH, LACC1, LATS2, LBH, LBR, LCAT, LDHA, LEMD2, LHX9, LIF, LIG1, LIMA1, LIMK2, LIMS2, LIN7A, LIN9, LIPG, LMNB1, LMNB2, LMOD1, LOX, LOXL4, LPCAT1, LRP1, LRP5, LRPAP1, LRRC32, LRRC7, LRRN3, LSAMP, LSS, LYPD1, LYPD6, MAB21L1, MACF1, MAD2L1, MAL2, MAMDC2, MAN1A1, MAN2B2, MANBA, MAP1A, MAP2K6, MAP3K14, MAP7D3, MAPK11, MAPK3, MAPRE3, MASTL, MCM10, MCM2, MCM3, MCM4, MCM5, MCM6, MCM7, MCM8, MCRIP2, MDC1, MDFIC, MDGA1, MDM2, MEGF6, MEIS1, MELK, MEX3B, MFAP5, MFGE8, MIMS2, MIS18A, MIS18BP1, MKI67, MMP14, MMP24, MMS22L, MND1, MOB1A, MOXD1, MRE11, MREG, MSH2, MSH6, MSI1, MSI2, MST1, MTAP, MTFR2, MTSS1, MTURN, MUC19, MXRA7, MYBL2, MYCN, MYL9, MYOZ2, MYRF, MZT1, NABP1, NADSYN1, NAP1L3, NASP, NCAPD2, NCAPD3, NCAPG, NCAPG2, NCAPH, NCF2, NCR3LG1, NDC1, NDC80, NEDD1, NEIL3, NEK2, NELL1, NEMP2, NEURL1B, NEXN, NFE2L3, NGF, NGFR, NID1, NIPAL3, NIPAL4, NISCH, NKAIN4, NLN, NLRC5, NLRP1, NNMT, NOSTRIN, NPR3, NRARP, NRBP2, NREP, NRXN3, NSD2, NSG1, NTN4, NTNG1, NUAK1, NUAK2, NUCKS1, NUDT15, NUDT21, NUF2, NUP155, NUP210, NUP54, NUP62, NUSAP1, OCIAD2, OCLN, OIP5, OLFM2, OLFML2B, OPN3, OPTN, ORC1, ORC6, OSBPL10, OSBPL5, OST4, OXTR, P3H1, P4HA2, P4HTM, PAICS, PAPLN, PAPPA, PAPSS2, PAQR8, PARP1, PARPBP, PAWR, PAXIP1, PBK, PBXIP1, PCDH9, PCLAF, PCNX2, PDGFRA, PDLIM1, PDLIM7, PEA15, PERP, PGF, PHF19, PHGDH, PIDD1, PIEZO1, PIK3CG, PIK3IP1, PILRB, PIMREG, PKD1, PKMYT1, PLAUR, PLCH1, PLCL2, PLCXD1, PLEKHG3, PLK1, PLK2, PLK3, PLK4, PLPP3, PLSCR3, PLXNA3, PLXNB1, PLXNB2, PMEL, PMEPA1, POC1A, POLA2, POLD1, POLD3, POLE2, POLQ, POLR1B, POLR3G, POMGNT1, PPL, PPM1H, PPP1CC, PPP1R10, PPP1R15A, PRAG1, PRC1, PREX1, PRICKLE2, PRIM1, PRIM2, PRIMPOL, PRKAG2, PRKAR2A, PRKAR2B, PRKN, PRNP, PRPS1, PRPS2, PRR11, PRSS12, PRSS23, PSME1, PSRC1, PSTPIP2, PTCHD4, PTGES, PTHLH, PTK7, PTN, PTPN3, PTTG1, PXDC1, QSOX1, RABGGTA, RACGAP1, RAD21, RAD51AP1, RAD54B, RAD54L, RAPGEF3, RBL1, RBM24, RBMX, RCAN1, RCC1, REEP2, REXO2, RFC3, RFC4, RFC5, RFTN1, RFWD3, RGMB, RGS3, RHNO1, RIC1, RMI1, RMI2, RNASEH2A, RNF125, RNF138, RNF144A, RRAGD, RRM1, RRM2, RRM2B, RTKN2, RXRA, S100A11, S100A13, S100A16, S1PR1, S1PR3, SACK1D, SAE1, SALL1, SAMHD1, SAP30, SAPCD2, SASS6, SCAMP3, SCARA3, SCD, SCG5, SCN2A, SCN3B, SCUBE2, SCUBE3, SDC1, SELENBP1, SEMA3A, SERPINB8, SERPINF1, SESN1, SESN2, SET, SEZ6L2, SGO1, SGO2, SH2B1, SH2D4A, SH3GL3, SHCBP1, SHMT1, SKA2, SKA3, SKIDA1, SLC12A4, SLC1A1, SLC1A4, SLC22A23, SLC25A20, SLC25A27, SLC2A12, SLC44A2, SLC45A4, SLC4A11, SLC6A6, SLC7A5, SLC7A8, SLFN12, SLITRK4, SMAD5, SMAD9, SMC1A, SMC2, SMC3, SMC4, SMPD1, SNRNP40, SNX33, SOST, SOX11, SOX13, SOX2, SOX5, SPAG5, SPARC, SPATA18, SPC24, SPC25, SPEG, SPIN4, SPP1, SPRED2, SPRED3, SPRY4, SPRYD3, SPTAN1, SRPK1, SRSF1, SRSF10, SRSF3, SRSF7, SSBP2, SSBP4, SSRP1, ST3GAL5, ST6GAL2, STAG1, STC2, STIL, STK24, STMN1, STON2, SUGCT, SULF2, SUMO2, SUSD6, SUV39H1, SUV39H2, SUZ12, SV2A, SYBU, SYNC, SYNE2, SYTL1, TACC3, TAF1B, TAGLN, TAGLN2, TAP1, TBC1D31, TBC1D9, TBX18, TBX2, TCF19, TCF4, TCTN2, TDO2, TES, TFAM, TFDP1, TFE3, TGM1, THAP12, THBD, THSD7A, TIAM1, TICRR, TIGAR, TIMELESS, TINAGL1, TIPE1, TJP2, TK1, TM7SF3, TMA16, TMED3, TMEM107, TMEM135, TMEM139, TMEM150C, TMEM170B, TMEM184A, TMEM200B, TMEM220, TMEM86A, TMEM97, TMEM98, TMPO, TMSB15A, TMTC2, TNFAIP1, TNFRSF10A, TNFRSF10B, TNFRSF10D, TNFRSF12A, TNFRSF19, TNFRSF1B, TNIP1, TOP2A, TP53I3, TP53INP1, TPM1, TPM2, TPRG1L, TPX2, TRIM14, TRIM22, TRIM35, TRIM59, TRIM66, TRIP13, TROAP, TRPM3, TSPAN11, TSPAN13, TSPYL2, TSPYL4, TTC9, TTK, TTL, TTYH2, TUBA1B, TUBGCP3, UBA2, UBE2C, UBE2T, UBR7, UGCG, UGDH, UHRF1, ULK1, UNC5B, UNC5C, USP1, USP13, USP2, USP51, UST, UTRN, VEGFA, VEZF1, VIPR1, VLDLR, VPS26A, VRK1, VWCE, WBP11, WDFY2, WDR62, WDR7, WDR76, WIPI1, WNT2B, WSCD2, XPO1, XPOT, XRCC2, YEATS4, ZCCHC2, ZDHHC14, ZFC3H1, ZFP90, ZFYVE27, ZGRF1, ZHX2, ZMAT3, ZMYM1, ZNF136, ZNF217, ZNF367, ZNF395, ZNF423, ZNF470, ZNF678, ZNF704, ZWILCH, ZWINT

Column: ACEL-25-e70838-s004.xlsx-figS2G-Upregulated-NPC-Dox
Genes (313): ABCA4, ACAA1, ACHE, ADAM12, ADAM15, ADAMTS1, ADAMTSL1, AEN, AFP, AHNAK, AJAP1, AK4, ALCAM, ALDH1B1, ALKAL2, AMOTL2, AMPD2, ANAPC13, ANO3, ANO4, AP1M2, ARFGAP1, ARFIP2, ARHGAP10, ARID5B, ART4, ASCC3, ASPHD1, ASTN2, ATAT1, ATOSA, ATOSB, ATP7B, ATP8A2, ATP8B1, B3GALT2, BAMBI, BCL2L2-PABPN1, BDNF, BICC1, BIRC7, C6orf47, CALB2, CALHM5, CAPN6, CARD19, CCDC180, CCDC184, CCDC81, CCDC90B, CCN1, CD151, CDC42EP3, CDH4, CDH8, CENATAC, CFAP251, CFAP92, CHD5, CHIC2, CHPF, CLEC18C, CMIP, COL11A1, COL21A1, COL4A1, COL4A2, COPA, CORO2A, CRB1, CSDC2, CSGALNACT1, CSRP2, CTIF, CUL4B, DAP, DDX51, DDX52, DGCR6, DIRAS2, DLC1, DNAI3, DNAJB5, DPH1, DSTN, DTD2, DYNC1H1, EHD1, EHD4, ELAVL2, ELOVL1, EMB, ENTPD1, ENTPD3, EPHB1, EPS8L2, ESRP1, ETNK2, EXOG, FAM110C, FBLN2, FBXO2, FDXR, FEZ1, FLNB, FOXC2, GCNT4, GLIPR1, GPR39, GPRIN2, GRIP2, GSDME, H2AC6, H2BC12, H2BC21, H2BC5, H3C4, HDAC7, HEPH, HERPUD1, HIVEP1, IFT20, IKBIP, IL11, IL18, INF2, INKA2, ITIH3, ITIH5, KALRN, KCNA1, KCNH1, KITLG, KLF5, LCN9, LEPROT, LIF, LIMA1, LIPH, LIX1, LRRC17, LRRC7, LRRN4, MAFK, MAP1A, MAP7D3, MARVELD2, MCTP1, ME3, METRNL, MMP24OS, MT-ATP6, MT-CO1, MT-CO2, MT-CO3, MT-CYB, MT-ND1, MT-ND2, MT-ND3, MT-ND4, MT-ND4L, MT-ND5, MXRA5, MYCN, MYL12A, MYL7, MYOF, MYRF, NCKAP5L, NDFIP2, NDRG4, NDUFA6, NDUFAF8, NEFL, NEGR1, NFKB2, NLRP1, NPPB, NRP2, NTNG1, OCIAD2, OFD1, OLFML2B, OSBPL10, OSR1, P3H1, PAPPA, PCDHB10, PDE1C, PDLIM7, PDPN, PELO, PHLDA3, PHLDB2, PHLDB3, PHPT1, PITPNM1, PKP2, PLCL2, PLEKHG3, PLEKHH1, PLPPR3, PLSCR3, PLXNA1, PON2, PPME1, PPP1R18, PRKAG2, PRKCZ, PRKRIP1, PSME4, PTGES, PTX3, QSOX1, RAPGEF3, RASGRF1, RCAN2, RDH13, REXO2, RFNG, RGPD6, RGS3, RHOD, RIC8A, RILP, RNF217, RNF31, RPL17-C18orf32, RPP21, RPS27L, RTN4, RTN4IP1, RUBCNL, SBF2, SBSPON, SCG5, SCHIP1, SEC22B, SEC31A, SELPLG, SERPINB8, SFXN3, SH2D4A, SH3BP5L, SHISA2, SLC22A1, SLC22A15, SLC25A21, SLC35A2, SLC35C1, SLC39A7, SLC40A1, SLC4A5, SLC6A17, SLC6A4, SLCO1A2, SLITRK4, SMCO3, SNX33, SOX11, SPOCD1, SPSB1, SRA1, SSC4D, ST3GAL5, SULT4A1, SUSD4, SYBU, SYT15B, SYTL5, TAGLN2, TAX1BP3, TBX18, TEAD3, TES, TGFB3, THNSL2, TLN1, TMEM117, TMEM130, TMEM132B, TMEM263, TNFRSF10A, TNFRSF10C, TNFRSF19, TNNC1, TNNT2, TPCN1, TRAF4, TRAM2, TRIAP1, TRIM5, TRIM55, TRIM58, TRNP1, TSPAN2, TTC39C, TUBGCP3, TUFT1, UGCG, UGGT2, UQCC6, UQCR11, UST, VASN, VEPH1, VTN, XKR4, YIPF2, ZBED11, ZFHX2, ZNF185, ZNF470
